Paper: PMC13746126
Source: Rummagene, which extracts columns of genes from supplementary tables. Genes are given as human symbols even where the study used another organism, and not in the table's order.

Column: Datasheet1.xlsx-S7_Baseline_genes-Unnamed_7
Genes (434): ABCB11 ABCC8 ABCG4 ABI3BP ACTA2 ACTC1 ADAM12 ADRA2C AKR1B10 AKT3 ALOX12B AMBN ANPEP APLP1 AREG ARHGDIG ARPP21 ASB7 ATP4A ATP6V1B1 BARD1 BASP1 BDNF BGN BMP1 BMPR1B BRDT BTG2 C5 CACNA1F CACNG1 CADM1 CALCB CALD1 CALML5 CALU CAMK1D CAP2 CAPG CAPN9 CCDC106 CCNA1 CCR8 CD207 CD40LG CD44 CD59 CD80 CDH11 CDH16 CDH2 CDH6 CDKAL1 CELSR2 CHGA CHRNG CHST2 CKM CLDN16 CLDN8 CLPS CLSTN3 CNTFR COL11A1 COL12A1 COL16A1 COL1A1 COL1A2 COL2A1 COL3A1 COL4A1 COL4A2 COL5A1 COL5A2 COL5A3 COL6A2 COL6A3 COL7A1 COL8A2 COLGALT1 COMP COPA COPZ2 COQ8A CPA2 CPB1 CPEB3 CRLF1 CTHRC1 CXCL1 CXCL12 CXCL6 CXCL8 CYP11B2 CYP39A1 DAB2 DCC DCN DCX DKK1 DLK2 DPP4 DPYSL3 DST DTNB ECM1 ECM2 EDAR EDIL3 EDN1 EDN2 EFEMP2 EFHD1 EGF ELN ELP4 EMP3 ENO2 ENTPD7 EPHA5 FAP FAS FBLN1 FBLN2 FBLN5 FBN1 FBN2 FERMT2 FGF16 FGF2 FGF22 FGFR3 FGGY FLNA FMOD FN1 FOXA2 FOXC2 FOXO1 FSHB FSTL1 FSTL3 FUCA1 FZD8 G6PC2 GADD45A GADD45B GAMT GAS1 GCG GCK GDNF GEM GJA1 GLIPR1 GP1BA GP2 GPC1 GPR19 GPR3 GPRC5C GPX7 GREM1 GRID2 GTF3C5 HNF1A HSD11B2 HTR1B HTR1D HTRA1 IAPP ID2 IDUA IFI44L IFNG IGFBP2 IGFBP3 IGFBP4 IL12B IL15 IL32 IL5 IL6 INHBA INS INSL5 INSM1 IRS4 ISL1 ITGA2 ITGA5 ITGAV ITGB1 ITGB1BP2 ITGB3 ITGB5 ITIH3 JUN KCND1 KCNE2 KCNMB1 KCNN1 KCNQ2 KLHDC8A KLK7 KLK8 KMT2D KRT1 KRT13 KRT15 KRT4 KRT5 LAMA1 LAMA2 LAMA3 LAMC1 LAMC2 LFNG LGALS1 LGALS7 LMO2 LOX LOXL1 LOXL2 LRP1 LRRC15 LUM LYPD3 MAFB MAGEE1 MAGIX MAST3 MATN2 MATN3 MCM7 MEFV MEST MFAP5 MFSD6 MGP MMP1 MMP14 MMP2 MMP3 MSH5 MSX1 MTHFR MX1 MXRA5 MYH7 MYL9 MYLK MYO15A MYOT NEUROD1 NEUROG3 NGB NID2 NKX2-2 NKX6-1 NNMT NOS1 NOTCH2 NPHS1 NPY4R NR4A2 NR6A1 NRIP2 NT5E NTF3 NTM NUDT11 OXT OXTR P2RX6 P2RY4 P3H1 PAK3 PAX3 PAX4 PAX6 PCDHB1 PCOLCE PCOLCE2 PCSK1 PCSK2 PDCD1 PDE6B PDGFRB PDK2 PDLIM4 PDX1 PFN2 PKLR PKP1 PLAG1 PLAUR PLOD1 PLOD2 PLOD3 PMEPA1 PMP22 PNMT POSTN PPIB PRKN PRODH PROP1 PRRX1 PRSS2 PTGFR PTHLH PTPRJ PTX3 PVR QSOX1 RGS11 RGS4 RHOB RIBC2 RSAD2 RYR1 RYR2 SAT1 SCG2 SCGB1A1 SCGN SCN10A SDC1 SDC4 SEC11A SELENOP SERPINA10 SERPINB2 SERPINE1 SERPINE2 SERPINH1 SFRP1 SFRP4 SGCB SGCD SGCG SGK1 SHOX2 SIDT1 SKIL SLC12A3 SLC16A7 SLC25A23 SLC29A3 SLC2A2 SLC30A3 SLC38A3 SLC5A5 SLC6A14 SLC6A3 SLC6A8 SLIT2 SLIT3 SMPX SNAI2 SNCB SNN SNTB1 SOX10 SPARC SPCS1 SPHK2 SPOCK1 SPP1 SPRR3 SPTBN2 SRP14 SRP9 SRPRB SST SSTR4 STAG3 STXBP1 SYNPO SYT13 TAGLN TAS2R4 TCF7L1 TCL1A TENM2 TENT5C TEX15 TFAP2B TFCP2L1 TFF2 TFPI2 TG TGFB1 TGFB2 TGFBI TGFBR3 TGM1 TGM2 THBS1 THBS2 THNSL2 THRB THY1 TIMP1 TIMP3 TLX1 TNC TNFAIP3 TNFRSF11B TNFRSF12A TNNI3 TPM1 TPM2 TPM4 TSHB UGT2B17 UPK3B VCAM1 VCAN VDR VEGFA VEGFC VIM VPREB1 VPS50 WIPF1 WNT16 WNT5A YBX2 YPEL1 ZBTB16 ZC2HC1C ZNF112

Column: Datasheet1.xlsx-S9_Delta_genes-Unnamed_7
Genes (6): ABCC8 KRT13 NOS1 PAX6 SAT1 SPP1
